Gene lists read by software from the paper's tables and supplementary files (Rummagene). Names were converted to human gene symbols, whatever the organism studied; row order is not kept.

Genes (5): CSF2, CXCL10, GAPDH, IL6, LY96
Column: v1.xml-Table_I-Genes

Genes (7): CCL2, CD86, CXCL10, IL6, LY96, MT-CO2, TLR6
Column: v1.xml-Table_II-Genes

Paper: PMC2673542
